Paper: PMC5490090
Source: Rummagene, which extracts columns of genes from supplementary tables. Genes are given as human symbols even where the study used another organism, and not in the table's order.

Column: 13046_2017_Article_561.nxml--Transcript
Caption: All the primers used for this study are listed in Table **1**  Primers for qRT-PCRGPRC6APCNAc-FosMMP2MMP9VEGFBMP3PSARUNX2OCNHSD17B11HSD3B1AKR1C3Cyclophilin A
Genes (11): VEGFA GPRC6A MMP2 BMP3 PCNA HSD17B11 MMP9 RUNX2 AKR1C3 BGLAP HSD3B1
